Paper: PMC9377955
Gene lists read by software from the paper's tables and supplementary files (Rummagene). Names were converted to human gene symbols, whatever the organism studied; row order is not kept.

Column: GR2022-9313559.nxml--qRT-PCR_primer
Caption: ABIN1, RIPK1, MLKL, IL1B, IL8, TNF-α, and RIPK3 used for qRT-PCR are shown in **Table 1**  The sequence of qRT-pcr primersβ-ACTINRIPK1RIPK3MLKLIL1BIL6IL8TNF-α
Genes (6): CXCL8, IL1B, IL6, MLKL, RIPK1, RIPK3
